Paper: PMC10539310
Gene lists read by software from the paper's tables and supplementary files (Rummagene). Names were converted to human gene symbols, whatever the organism studied; row order is not kept.

Column: 41419_2023_6157_MOESM4_ESM.docx-1-HALLMARK_GLYCOLYSIS_enriched_genes_in_siControl-treated_HCC1806_cells
Caption: genes upon RNF40 loss showed a similar strong loss of both histone marks (Fig. **S1**)  Supplementary methods
Genes (20): HAX1 ENO1 ALG1 ENO2 DLAT ARPP19 ANG QSOX1 GALK2 CD44 POLR3K GOT1 BPNT1 EXT2 NOL3 FKBP4 PGAM1 DEPDC1 CDK1 TALDO1

Column: 41419_2023_6157_MOESM4_ESM.docx-1-HALLMARK_GLYCOLYSIS_enriched_genes_in_siControl-treated_HCC1806_cells_1
Caption: genes upon RNF40 loss showed a similar strong loss of both histone marks (Fig. **S1**)  Supplementary methods
Genes (21): PYGB B3GNT3 PFKL NANP SLC16A3 SAP30 SDC1 MDH1 GYS1 AURKA TGFA SPAG4 ABCB6 GMPPA SLC25A10 B4GALT4 GMPPB CENPA SLC2A4RG SOD1 PSMC4

Column: 41419_2023_6157_MOESM4_ESM.docx-1-HALLMARK_GLYCOLYSIS_enriched_genes_in_siControl-treated_HCC1806_cells_2
Caption: genes upon RNF40 loss showed a similar strong loss of both histone marks (Fig. **S1**)  Supplementary methods
Genes (15): MDH2 HMMR PPIA ME1 PRPS1 KIF20A HS6ST2 B4GALT1 GUSB IER3 B4GALT7 HSPA5 TPST1 CLDN3 GLRX

Column: 41419_2023_6157_MOESM4_ESM.docx-6-Gene_name
Caption: genes upon RNF40 loss showed a similar strong loss of both histone marks (Fig. **S1**)  Supplementary methods
Genes (14): RNF40 ENO1 DLAT PDLIM2 SLC2A4RG AXL PFKL ME1 ANKRD1 TK1 STMN1 RPLP0 WSB2 HMMR

Column: 41419_2023_6157_MOESM4_ESM.docx-7-Gene_name
Caption: genes upon RNF40 loss showed a similar strong loss of both histone marks (Fig. **S1**)  Supplementary methods
Genes (7): ANKRD1 ME1 TK1 AXL ENO1 PDLIM2 DLAT
